Paper: PMC9441936
Gene lists read by software from the paper's tables and supplementary files (Rummagene). Names were converted to human gene symbols, whatever the organism studied; row order is not kept.

Column: Table_2.xlsx-germline_alterations-Unnamed_11
Caption: gDNA from buffy coat fraction aliquots were determined as the valid germline variants ( **Supplementary Table 2**)  Click here for additional data file
Genes (402): FBXW7, IL10, EML4, PIK3CB, ALOX12B, ABL2, PIK3R2, CSF3R, ERBB2, SDHD, MTOR, MPL, DNMT3B, RAD21, FANCL, RAD51D, FLT1, RAC2, CTNNB1, HSD3B1, KRAS, CIC, H3C8, IGF1R, BCOR, CD79B, AKT2, PGR, NTRK3, NPM1, FOXA1, AR, ARID5B, ERG, BLM, PRKCI, ROS1, SMARCA4, TET2, SUFU, SOX17, STAT4, ERBB3, PLCG2, PREX2, CHD2, KIT, EPCAM, RNF43, JAK3, SLC19A1, FGF6, XIAP, RPS6KA4, INPPL1, FGF3, MYCL, ERRFI1, CALR, SRC, CTNNA1, PTCH1, AURKB, EPHB1, RBM10, BCL10, YES1, RASA1, FGFR3, TENT5C, ASXL1, MAP3K1, AXL, BCL2, LRRK2, NCOA3, PIK3C2B, RAD51, FH, RECQL, H1-2, SMAD4, MAP2K2, CHD4, TMEM127, NKX2-1, FANCD2, ERCC3, BRCA2, HLA-B, BRD4, HRAS, KDM5C, EGFR, ERF, SMARCB1, DUSP4, RPTOR, GREM1, ESR1, FGFR1, AMER1, CCND3, FANCG, NUP93, LYN, PIM1, RET, GATA3, PHOX2B, POLD1, FOXP1, PDGFRA, PDCD1, ELF3, HSP90AA1, MUTYH, PTCH2, MAPK1, SDHB, DDR2, PAK1, ETV1, EIF4A2, PAK3, MSH2, SOX9, RAD54L, PIK3R1, SMO, GLI1, ETV6, MLH1, EP300, TNFAIP3, HNF1A, JAK2, RPS6KB1, NTRK1, RARA, PIK3CD, SPTA1, CHEK2, FANCA, CD274, CDH1, LRP1B, TEK, PALB2, DROSHA, PNRC1, IFNGR1, FLCN, IGF2, PTPRD, PBRM1, GOPC, IKBKE, TP53, FLT4, ROCK1, CDKN1A, FGF10, HDAC4, KDR, BCORL1, ERBB4, SDHC, EPHA3, MEF2B, SDHA, RICTOR, NOTCH1, CDC73, PRDM1, REL, ANKRD11, TET1, SOS1, RUNX1, FLT3, IDH1, NAT2, RAD51B, MAX, PMS1, DNAJB1, PTPRT, SYK, LZTR1, TRAF2, GNAS, PPARG, EPAS1, GATA6, KEL, FANCF, CUL3, MAPK3, TMPRSS2, OPRM1, TSC2, EPHA5, MYCN, SOX10, NOTCH2, TSC1, SLIT2, PPM1D, BCL2L11, QKI, INHBA, STAT5B, MYOD1, CTLA4, FGFR4, VEGFA, ASXL2, POLE, SPEN, PPP6C, ATR, KAT6A, FOXL2, BCL6, CSF1R, SLX4, HLA-A, APC, CXCR4, LATS2, DNMT1, BRCA1, TP53BP1, RRAGC, DICER1, RB1, MAP2K1, CEBPA, FRS2, KMT2C, XRCC2, CBFB, IDH2, COP1, CCNE1, CCND1, PIK3C2G, PAX5, TRAF7, DIS3, CYLD, AXIN1, CD74, BIRC3, HOXB13, TOP2A, NRAS, NSD1, ARID1A, CARM1, NUF2, EGF, WWTR1, CYSLTR2, SETD2, IRS2, ABL1, BTK, NFE2L2, TOP1, SH2B3, NEGR1, RUNX1T1, YAP1, NCOR1, NOTCH3, MSH6, ID3, E2F3, CCN6, SMAD3, INSR, CDKN1B, VHL, KEAP1, ERCC2, PIK3R3, BAP1, TP63, GSK3B, NF2, MEN1, ATM, MITF, IL7R, NFKBIA, FANCE, HDAC1, GABRA6, KMT2A, BRAF, AKT3, ARAF, AXIN2, TSHR, BRIP1, STAT5A, LMO1, BTG1, CDKN2B, LATS1, DNMT3A, NF1, KLHL6, SHQ1, CD276, MSH3, IRF2, INPP4B, ZNF703, PMS2, MET, ACVR1B, PRSS8, RAF1, PARP2, GATA1, ARID1B, FGF23, ATRX, TCF3, GATA2, INPP4A, RAD51C, GNAQ, STK11, BARD1, RAD52, HGF, PIK3CG, RTEL1, CD79A, NRG1, ERCC1, KNSTRN, PTPRS, MDM4, FAS, TERT, MGA, ALK, MAP3K13, GRIN2A, KDM5A, SF3B1, FANCC, IRS1, NTRK2, NBN, PARP1, PIK3CA, KMT2D, MAGI2, CREBBP, FAT1, CBL, KLF4, MST1R, FGFR2, CSDE1, PDGFRB, JAK1, TNFRSF14, GID4, PRKD1, GATA4, RAD50, MCL1, SNCAIP, BRD3, MALT1, PTEN, TBX3, FOXO1, PRKAR1A, CDKN2A, CDK12, DOT1L, ZNF217, ERCC4, TCF7L2, KMT2B, ERCC5, ZFHX3, TGFBR2, RECQL4, RANBP2, ARID2, BMPR1A, PDCD1LG2, CARD11

Column: Table_2.xlsx-P_LP_germline_alterations-gene
Caption: gDNA from buffy coat fraction aliquots were determined as the valid germline variants ( **Supplementary Table 2**)  Click here for additional data file
Genes (28): WRN, FANCI, BRIP1, ERCC1, RAD50, RAD54L, FANCA, PALB2, ERCC2, MLH1, ATM, RECQL4, MUTYH, JAK2, MSH6, MAGI2, BRCA2, SDHB, NBN, XPA, FANCC, BAP1, BLM, CHEK2, ERCC5, RAD51D, SPINK1, ATR

Column: Table_1.docx-0-ABL1
Caption: by IDT, Inc. for the exons and selected intronic regions of 499 genes ( **Supplementary Table 1**)  Click here for additional data file
Genes (34): SDHAF2, ACVR1B, SH2B3, AURKA, NSD2, ASXL1, STAT5A, ARAF, AURKB, ANKRD11, ASXL2, TET2, ACVR1, RXRA, NEGR1, AKT1, AKT2, AXIN2, NFE2L2, AMER1, SETD2, SF3B1, SNCAIP, ABL2, AGO2, STAT5B, ARID2, RYBP, ARFRP1, ARID1B, AKT3, NSD3, ARID5B, ALOX12B

Column: Table_1.docx-0-CBFB
Caption: by IDT, Inc. for the exons and selected intronic regions of 499 genes ( **Supplementary Table 1**)  Click here for additional data file
Genes (34): SMARCD1, BIRC3, BCL2, BCORL1, XIAP, SMARCA4, CARM1, XRCC2, SLX4, SMAD3, AXL, BRD3, BCOR, CCN6, BRD4, CBL, XPO1, WT1, SMAD2, CALR, SMO, NFKBIA, BTK, WWTR1, BCL6, BCL2L11, BTG1, CARD11, RAD21, BCL2L1, EMSY, BCL2L2, BCL10, SOCS1

Column: Table_1.docx-0-CASP8
Caption: by IDT, Inc. for the exons and selected intronic regions of 499 genes ( **Supplementary Table 1**)  Click here for additional data file
Genes (33): TCF3, SOS1, RAC1, FAT1, PTPN11, SUFU, PIM1, PTPRT, NOTCH3, FAS, PTPRS, RICTOR, CCNQ, RHOA, RECQL, CSDE1, PTPRD, TENT5C, RARA, CRLF2, RHEB, PLCG2, QKI, RASA1, ABRAXAS1, RAB35, FANCG, COP1, SRC, PRSS8, PRKDC, REL, RBM10

Column: Table_1.docx-0-CCND1
Caption: by IDT, Inc. for the exons and selected intronic regions of 499 genes ( **Supplementary Table 1**)  Click here for additional data file
Genes (36): CRKL, CCND2, RRM1, SUZ12, CIC, PPARG, CD79B, RTEL1, CDKN1A, ROCK1, CD274, RPS6KB1, CDK4, CDK6, PNRC1, RPS6KA4, SOX10, CEBPA, CHD2, RUNX1, CDKN1B, RIT1, CHD4, CDK8, RANBP2, CCND3, ROS1, CDC42, RPTOR, CDKN2C, RRAGC, CD276, CD79A, CCNE1, RRAS2, RNF43

Column: Table_1.docx-0-CSF1R
Caption: by IDT, Inc. for the exons and selected intronic regions of 499 genes ( **Supplementary Table 1**)  Click here for additional data file
Genes (39): DNMT1, NAT2, GLI1, DAXX, CTNNA1, CTCF, CSF3R, SOX17, PRDM1, GATA4, MYOD1, IGF1, TNFAIP3, DNAJB1, NCOA3, TMEM127, TGFBR1, RUNX1T1, CTLA4, CYSLTR2, CUL3, DIS3, PRKD1, PPM1D, GID4, GNA13, ERRFI1, GATA6, TGFBR2, CYLD, CXCR4, TMPRSS2, DICER1, IGF1R, GNA11, NCOR1, SYK, ERG, PPP6C

Column: Table_1.docx-0-DNMT3A
Caption: by IDT, Inc. for the exons and selected intronic regions of 499 genes ( **Supplementary Table 1**)  Click here for additional data file
Genes (40): PRKCI, DNMT3B, ERBB4, TET1, ERBB3, ERF, ZBTB2, EPHB1, MYCN, EPHA3, EIF4A2, SOX2, TRAF2, DOT1L, TAF1, EED, MYC, EPHA7, DROSHA, PREX2, ZFHX3, DUSP4, MYCL, E2F3, STAT4, EIF1AX, YAP1, SRSF2, EPHA5, PRKAR1A, ERBB2, EGF, EP300, EPAS1, ZNF217, ELF3, YES1, TP63, TCF7L2, MYD88

Column: Table_1.docx-0-FBXW7
Caption: by IDT, Inc. for the exons and selected intronic regions of 499 genes ( **Supplementary Table 1**)  Click here for additional data file
Genes (37): FGF23, STAT3, SLIT2, SOX9, FLT3, SHOC2, FGF4, GABRA6, FOXP1, FYN, GATA2, TYMS, MSI2, FUBP1, SLC19A1, FGF10, FGF19, FLT1, FGF3, GATA3, FGF14, PAK1, MST1R, FOXO1, SHQ1, GATA1, MTOR, FRS2, FOXL2, U2AF1, NUP93, TSHR, FOLR3, FGF6, OPRM1, TAP1, FLT4

Column: Table_1.docx-0-GNAQ
Caption: by IDT, Inc. for the exons and selected intronic regions of 499 genes ( **Supplementary Table 1**)  Click here for additional data file
Genes (36): MEF2B, HDAC4, ADGRA2, H3-3B, HSP90AA1, PDPK1, HGF, PDGFRB, PDK1, RAC2, MPL, H2BC5, GOPC, H3-3A, H1-2, HLA-A, NUF2, ID3, TRAF7, MGA, MET, GNAS, HDAC1, HNF1A, SPEN, PRDM14, IFNGR1, GSK3B, GRM3, H3C8, GSTA1, GREM1, TAP2, H3C2, GRIN2A, HLA-B

Column: Table_1.docx-0-IGF2
Caption: by IDT, Inc. for the exons and selected intronic regions of 499 genes ( **Supplementary Table 1**)  Click here for additional data file
Genes (40): TBX3, KDM5A, JUN, PARP2, PDCD1LG2, TOP2A, IKZF1, IRF2, TEK, PAK3, IRF4, KEAP1, KIT, IKBKE, TNFRSF14, INPP4A, KLF4, INPPL1, KEL, PRKN, NKX2-1, IRS1, PAX5, PDCD1, PDGFRA, INPP4B, KAT6A, NOTCH2, KDR, SPOP, ZNF703, IL7R, TOP1, KLHL6, STAG2, IL10, INSR, PAK5, IRS2, INHBA

Column: Table_1.docx-0-KMT2A
Caption: by IDT, Inc. for the exons and selected intronic regions of 499 genes ( **Supplementary Table 1**)  Click here for additional data file
Genes (38): MCL1, PIK3R2, LYN, VEGFA, PIK3CD, PGR, KMT2C, LATS1, PIK3C3, PIK3C2G, LRRK2, PIK3R1, KMT2B, LRP1B, LZTR1, MAGI2, MAP3K13, MAP3K1, MALT1, SPTA1, PHOX2B, MAPK1, ELOC, NSD1, KMT2D, LATS2, NPM1, MAP3K14, PIK3C2B, PIK3CB, KNSTRN, PIK3R3, NOTCH4, MAP2K4, MAPK3, MED12, PIK3CG, LMO1

Column: Table_3.xlsx-somatic_alterations-Unnamed_11
Caption: the cfDNA or tumor tissue sample was defined as the valid somatic variant ( **Supplementary Table 3**)  Click here for additional data file
Genes (482): PRSS8, TBX3, SOX10, TGFBR2, PLCG2, STAT5B, IL10, NTRK3, GATA4, FGF6, KLF4, STK11, NOTCH2, RICTOR, PTPRS, NFKBIA, CUL3, ERG, MAPK1, PIK3R1, ZNF217, GNA13, NCOR1, TSHR, SDHC, CCND2, CARM1, MAP2K1, QKI, FANCD2, RAD54L, PRDM14, EZH2, MPL, FGF10, PTCH2, RAC2, IRF2, PIK3R2, BLM, NUF2, PNRC1, FLT3, WWTR1, MSI2, RAB35, CD276, ELF3, CDK4, SRSF2, FRS2, JAK3, CDC73, HGF, CIC, TP63, PIK3CG, PIK3CB, ERCC4, NF1, TGFBR1, CDK6, GATA1, SMAD3, STAT5A, YAP1, AXL, ERBB3, CD79B, MDM4, GOPC, CTCF, TSC1, GATA6, PTCH1, BIRC3, KEAP1, TP53, LMO1, HDAC4, ARAF, CXCR4, KAT6A, APC, TENT5C, TERT, SMARCA4, PARP1, MYD88, SOX2, BRIP1, FANCL, FH, BRD4, PMS2, XIAP, EGF, RAD50, MET, PIK3C2B, ERRFI1, SDHD, TOP2A, GSTA1, BRCA2, FGFR3, PRDM1, TNFAIP3, KRAS, ERBB4, CHEK2, MUTYH, CSDE1, GNAS, MAP2K4, RPS6KA4, FGFR2, GABRA6, NRAS, CYLD, WT1, GNAQ, MEN1, INSR, JUN, LRP1B, DNMT3B, SOX9, NRG1, CDKN2C, CD74, PAK1, JAK2, INPPL1, RTEL1, TEK, BRCA1, DNAJB1, SF3B1, RAD21, XPO1, FOXL2, SOS1, ZFHX3, MGA, GATA3, PDK1, EPAS1, MAPK3, PBRM1, RET, CSF3R, SLX4, GSK3B, EPHA3, CBFB, RECQL, VEGFA, RIT1, NTRK2, FANCF, MCL1, POLD1, NEGR1, NTRK1, AURKB, MLH1, SUZ12, FLCN, SMAD2, MAP2K2, IDH2, MAGI2, B2M, LYN, LATS1, PDCD1, SOCS1, ASXL2, SH2B3, CRKL, FANCE, AMER1, IRF4, RXRA, RRM1, IFNGR1, KLHL6, MYCL, TOP1, GLI1, RANBP2, EPHA7, GRIN2A, ZNF703, TMPRSS2, ARID1B, SLIT2, FBXW7, KMT2C, SRC, NOTCH4, TCF7L2, CTNNA1, PDPK1, PRKDC, EPCAM, ARFRP1, IGF1, TET2, ROS1, FANCA, HOXB13, CHEK1, RAD51, NPM1, PTEN, MYC, PTPRT, SPEN, CCND1, ZBTB2, FGF14, PDGFRB, BCORL1, SMARCD1, PIK3R3, FOXP1, CEBPA, CDC42, HSP90AA1, AGO2, COP1, IRS1, FGF23, BCL2L2, SDHB, PAK3, IGF1R, CCND3, KDM5A, BTK, PRKCI, PRKD1, GREM1, ALOX12B, CASP8, AKT2, RUNX1T1, BCL10, FGFR4, CCN6, IGF2, RARA, RPTOR, PPM1D, ACVR1, CBL, TRAF7, MAP3K13, XRCC2, RYBP, PARP2, PGR, IRS2, MSH2, EIF1AX, YES1, DICER1, H2BC5, PPARG, INPP4B, MSH3, BRD3, CHD4, ASXL1, CDKN2B, MAP3K1, RAD52, BCL2, NOTCH3, FYN, STAG2, REL, H3C8, CDH1, BTG1, NBN, EGFR, HSD3B1, STAT4, CSF1R, H3-3A, RPS6KB1, RAD51D, FLT1, SETD2, FANCC, CD274, ROCK1, SUFU, FLT4, HLA-B, RRAGC, PIK3CD, TCF3, BCL2L1, GRM3, MALT1, PPP2R1A, ERCC2, MED12, ERBB2, OPRM1, PTPN11, CDKN1B, KIT, NF2, INPP4A, AURKA, FGFR1, RAF1, SHQ1, PRKAR1A, HDAC1, POLE, ESR1, KDM5C, RBM10, BAP1, DNMT3A, TP53BP1, H3C2, EP300, FOXA1, RRAS2, KNSTRN, RHEB, BARD1, LRRK2, KEL, CDKN1A, ALK, CREBBP, PDGFRA, H1-2, BRAF, RASA1, VHL, ANKRD11, RUNX1, DOT1L, RAD51B, TET1, PPP6C, TRAF2, EPHA5, DROSHA, HRAS, EED, DDR2, MDM2, DUSP4, PDCD1LG2, KMT2A, CTNNB1, MTOR, NKX2-1, RB1, ID3, MITF, BCL2L11, ABL1, CDK8, EPHB1, FGF3, AKT1, CTLA4, AXIN2, AXIN1, E2F3, DNMT1, TSC2, FGF19, LZTR1, ARID2, ETV1, FAS, MYCN, CD79A, FUBP1, ERCC3, IDH1, CDK12, IL7R, GID4, ERF, DIS3, FANCG, CCNE1, AR, ATR, ACVR1B, MAX, LATS2, PMS1, RAD51C, PTPRD, TAP2, ARID5B, CYSLTR2, H3-3B, SNCAIP, NOTCH1, PAX5, INHBA, PALB2, BCOR, KDR, IKZF1, CARD11, PIK3C3, NUP93, STAT3, PREX2, ATM, CHD2, FOXO1, SOX17, SPTA1, SYK, GATA2, ABL2, EML4, KDM6A, ERCC1, BCL6, GNA11, RHOA, SDHAF2, BMPR1A, CALR, SLC19A1, CDKN2A, SMO, RNF43, ATRX, MSH6, PHOX2B, MYOD1, AKT3, FGF4, KMT2B, ARID1A, HNF1A, PIM1, EIF4A2, MST1R, IKBKE, RECQL4, TNFRSF14, FAT1, NAT2, SPOP, SMAD4, RAC1, NSD1, SDHA, TMEM127, JAK1, KMT2D, ETV6, EWSR1, PIK3CA, PIK3C2G, HLA-A, SMARCB1, NCOA3, TYMS, NFE2L2, TAF1, SHOC2
